Paper: PMC7263278
Gene lists read by software from the paper's tables and supplementary files (Rummagene). Names were converted to human gene symbols, whatever the organism studied; row order is not kept.

Column: fgene-11-00494.nxml--Gene_name
Caption: our predictor and one of the mucin genes across the 14 cancer types, with **Table 5**  Statistical significance for the observed correlation coefficients in Table 4 across 14 cancer typesMUC15MUC20MUC5BMUC17MUC3AMUC12MUC6MUC1MUC22
Genes (9): MUC1, MUC12, MUC15, MUC17, MUC20, MUC22, MUC3A, MUC5B, MUC6
